Paper: PMC11481182
Source: Rummagene, which extracts columns of genes from supplementary tables. Genes are given as human symbols even where the study used another organism, and not in the table's order.

Column: ADVS-11-2403517-s001.docx-0-Gene_name
Genes (8): GATM, GAMT, PRNP, GAPDH, SLC39A14, SLC6A8, FTL, FTH1

Column: ADVS-11-2403517-s001.docx-4-Name
Genes (65): RPL36, SMARCA5, CCSER1, RTL6, DCTPP1, PDCD1LG2, BCAS2, RAB5C, TIMM50, TPM3, ACAP2, OSTF1, CCAR2, YBX1, TSPAN4, GID8, S100A6, FAT4, RTF1, APOA1, H1-3, CSTA, ARFIP2, COMMD9, SUMO2, GGT7, CNN2, DCTN2, NDUFAF2, PARG, PRNP, S100A10, AHSA1, ALDOC, DDX54, CD55, P2RX4, S100A8, CNN3, PODXL, EEF1B2, SGTA, PIP5K1C, CD82, APP, RALGAPA2, PUS7L, MARCKS, SLC39A14, ATXN2L, RGS10, CD44, FAM234A, UBQLN1, MT1X, LAMC1, MANEA, RTL8A, FEN1, SMAP2, ERH, NPC2, STAM, VASN, AHSG
